Paper: PMC7036477
Gene lists read by software from the paper's tables and supplementary files (Rummagene). Names were converted to human gene symbols, whatever the organism studied; row order is not kept.

Column: main.nxml--Gene
Caption: related to ranitidine OLT list and thrombocytopenia retrieved the following tables (7, 8 and **9**)  Predicted affinities in nM for selected ranitidine predicted targetsBCHECA2ITGA2BITGB3SLC22A1SRC
Genes (8): ACHE BCHE CA2 ITGA2B ITGB3 NFKB1 SLC22A1 SRC

Column: main.nxml--Symbol
Caption: related to ranitidine OLT list and thrombocytopenia retrieved the following tables (7, 8 and **9**)  Predicted affinities in nM for selected ranitidine predicted targetsBCHECA2ITGA2BITGB3SLC22A1SRC
Genes (6): BCHE CA2 ITGA2B ITGB3 SLC22A1 SRC
